Gene lists read by software from the paper's tables and supplementary files (Rummagene). Names were converted to human gene symbols, whatever the organism studied; row order is not kept.

Genes (10): COL3A1, VEGFA, IL6, TLR2, GAPDH, MMP9, MMP2, COL1A1, CCL2, TNF
Column: jah3-2-e000267.pdf-2-Primer

Paper: PMC3886766
